Paper: PMC12607468
Source: Rummagene, which extracts columns of genes from supplementary tables. Genes are given as human symbols even where the study used another organism, and not in the table's order.

Column: animals-15-03163.nxml-Table_1-Genes
Genes (12): BAX, BCL2, BMP15, CAT, CDK1, GAPDH, GDF9, MAP1LC3B, MAPK1, MAPK3, PTX3, SOD1
